Paper: PMC5580194
Gene lists read by software from the paper's tables and supplementary files (Rummagene). Names were converted to human gene symbols, whatever the organism studied; row order is not kept.

Column: v1.xml-Table_1-Gene_s
Genes (7): CFTR, DSG1, FBN1, PTEN, SPINK5, TGFBR1, TGFBR2
